Paper: PMC12610073
Gene lists read by software from the paper's tables and supplementary files (Rummagene). Names were converted to human gene symbols, whatever the organism studied; row order is not kept.

Column: ijms-26-10697.nxml-Table_A3-Immune_Cell_Expression_RNA_Sequencing; ijms-26-10697.nxml-Table_A4-Gene_of_Interest
Genes (10): BTN2A1 ERMAP BTNL3 BTNL2 MOG BTN3A2 BTN3A1 BTN2A2 BTN3A3 BTNL8

Column: ijms-26-10697.nxml-Table_A15-Gene; ijms-26-10697.nxml-Table_A18-Gene; ijms-26-10697.nxml-Table_A20-Gene; ijms-26-10697.nxml-Table_3-Gene
Genes (5): BTN3A2 BTNL8 BTN3A1 BTN2A1 BTNL3
